Paper: PMC12177054
Gene lists read by software from the paper's tables and supplementary files (Rummagene). Names were converted to human gene symbols, whatever the organism studied; row order is not kept.

Column: 41467_2025_60770_MOESM8_ESM.xlsx-Figure_4a-COLUMN
Genes (36): ACAA1, ACACA, ACADS, ACADSB, ACAT1, ACAT2, ACO1, ACSL3, ACSL4, ACSL6, AKR1A1, ALDH3A2, ALDH7A1, ALDOC, ENO1, FASN, FBP2, GAPDH, GPI, HK2, IDH1, IDH2, LDHA, LDHB, MDH1, MDH2, PCK1, PGAM1, PGK1, PGM1, PKM, PPT1, SCD, SDHA, SUCLG1, TPI1

Column: 41467_2025_60770_MOESM8_ESM.xlsx-Figure_4b-COLUMN
Genes (14): AKR1A1, ALDH3A2, ALDH7A1, ALDOC, FBP2, GAPDH, GPI, HK2, LDHA, LDHB, PGAM1, PGM1, PKM, TPI1

Column: 41467_2025_60770_MOESM8_ESM.xlsx-Suppl_Figure_12-COLUMN
Genes (38): ACAA2, ACACA, ACAT1, ACAT2, ACLY, ACO1, ACO2, ACSL1, ACSL4, ACSL5, ACSS2, ALDH7A1, ALDH9A1, ALDOB, ALDOC, CS, DLST, EHHADH, ELOVL1, ELOVL2, ELOVL5, ELOVL6, FADS1, FADS2, GPI, HADH, HADHA, LDHB, MDH2, OXSM, PCK1, PFKM, PGAM1, PGM1, SCD5, SCP2, SDHA, SUCLG2
